Paper: PMC4180276 (part 3 of 3)
Source: Rummagene, which extracts columns of genes from supplementary tables. Genes are given as human symbols even where the study used another organism, and not in the table's order.

Column: pone.0107574.s002.xlsx-Sheet1-Unnamed_105
Caption: and skin fat were much larger than between time points within tissues (Fig. 5, **Table S2**)  Differentially expressed genes between sample pairs. (XLSX)  Click here for additional data file
Genes (1611): FITM2, COLEC10, OGN, JAK2, MAGI1, ACTC1, PTPRT, DES, EPHA6, TMEM117, FLT1, UGDH, PLEKHG1, MGLL, PITX2, OLFML2B, GEM, KLF11, PLCB4, COL5A2, CAMK1G, ENTREP1, MAB21L1, TMEM182, COL4A4, SNX30, TMEM154, NUDT4, DPH5, FSCN1, PPM1H, SAMD11, SYT1, SLITRK2, RHOJ, SYNJ2, IL17D, B3GALT5, ABAT, JAM3, RPL3L, SPTB, SLC38A1, SCN2A, GPR34, AHCYL2, CERS4, FIBIN, KIF24, PPARGC1A, ESAM, CENPP, PHKA2, ADAM12, FZD2, LEF1, SH3TC2, SLC8A1, SLC35A3, PIBF1, CAMK1D, MTHFD2L, COL1A2, LPCAT1, MICALL1, CCDC88C, FGF12, PRKCQ, DPYD, DNAH7, TINAG, NPM3, TUBB1, CABLES2, ETS1, ACAT2, EZR, TRIM25, FLVCR2, GALNT3, ATP11A, PDGFRB, FIGNL1, TRPM8, TCIM, MSMO1, RNH1, THBS4, GPD1, MECOM, C1S, DIP2B, TEX9, ANPEP, PROSER2, FHL2, WASF3, SERPIND1, COL21A1, NBEAL2, FGF7, GPSM2, JCHAIN, YES1, AASS, NQO2, PCOLCE2, PRC1, B3GALT1, ADD2, MAST3, IVNS1ABP, DKC1, TMEM116, DCBLD1, ANGPT1, MARVELD2, ACER2, PROCR, FAM13C, PITPNM2, PTCHD3, SFXN1, WSCD1, PABPC1L, ALDOA, ADAMTS5, COCH, ASB14, LRRC52, ARHGAP26, DLG2, ZC2HC1A, KLHL4, KCNH6, UBE2QL1, CHAMP1, CTU2, KYAT1, TRAF3IP2, PRR5, ADAMTS14, S100A16, OLFML2A, EXD2, PARP4, WFDC1, PTPRD, DCLK3, NRP1, PRKCB, CLIC3, B3GNT9, CFTR, BMP1, CDH19, MID1, RGS12, TESK1, ADGRA1, SRF, CPEB2, ITPRID2, LEPR, PARD6G, TSPAN15, PACS2, FSD1L, TMEM263, ARHGAP29, NRG1, PARVG, LMOD2, EPAS1, TGFBR2, RHAG, BTC, AGTR1, RAMP2, TEKT3, UGP2, SRPX, EOGT, HAPLN1, VEGFA, EGFLAM, ARNT2, CALCRL, CYP51A1, CRB1, ABCC5, TRIB1, RFTN2, GTF2IRD1, AMPD3, PLK2, PMEPA1, CAV1, DHRS12, KIF2C, LDB2, ADAMTS8, TGM3, INPP4B, ABCA1, STKLD1, RPS15A, RPL10A, ERG, SCARA3, KIF20A, RPS27A, CYBRD1, GNAL, SHQ1, ID2, LMO1, ELAPOR2, CUTA, RGS4, ABL2, STK17B, RNF207, ARHGEF28, CTNNBIP1, ACO1, LPAR3, SENP1, STARD9, CBY1, FAM171A1, COQ10B, BSPRY, JAZF1, BCO1, TRPC6, PRR16, MXRA5, NKAIN3, LAPTM5, TBX15, PIK3R5, CCDC148, LAYN, TFPI, E2F5, CMPK2, ACSL6, RPS11, VPS37B, HMGB2, GLDC, LPIN2, KCNQ5, TM4SF18, ADPRHL1, SOBP, COL11A1, RCN1, FKBP7, NHSL3, MAML2, PROM1, KY, DMRT2, TMEM51, PTCH2, ABLIM3, TMEM100, RETSAT, CDH5, SNCA, JCAD, PMP2, SH3BP2, APBB2, LIN7A, ROBO2, GLUL, LCP1, GMFB, KLHL33, SHISA5, FANCE, SORBS2, ARHGAP25, CACNG4, TFF1, TMEM208, FABP3, EHD4, TMEM255B, EHHADH, PLCB2, ILDR2, HPGD, RHOC, NPTX1, NOP56, PDLIM7, EMP1, MYBL1, USH1C, PHKB, CCNY, VSTM4, DYRK2, SMIM14, SLC9A5, RPL32, COL26A1, ALK, SLC29A4, KLHL6, ARF5, RIMKLB, GLYCTK, LFNG, WWC1, CPNE8, ABLIM2, POP5, SMYD1, SLC40A1, H2AZ2, VTN, DST, AGPAT2, ZNF385B, ITPR3, LGALS1, COL11A2, VANGL1, MAT1A, AIMP1, B3GAT1, CMSS1, RGMA, CADM3, CP, EPHA5, RPS3, MAP1A, TPD52L1, ROR2, MYL12B, ANXA1, EPHA3, HMGN2, SMCO3, CCND3, PGAP4, APOLD1, TACR1, MAML3, TMC5, TMOD3, ABCC4, TC2N, SRSF4, LAPTM4B, DAAM2, HYCC1, S100A11, TSHZ2, RDH10, SPIDR, ECRG4, ENTREP3, B3GALT4, MORN4, DHRS9, FRAS1, SLIT1, PHACTR2, NT5DC4, C5orf34, CSRP3, TEAD3, FILIP1L, MAPK4, RPS13, RUBCN, TNFRSF21, CPM, NCAM1, CRYAB, ANGPT4, ADGRG1, PLXND1, ANKRD1, BSG, MYO7B, SLCO2B1, CDO1, FZD4, EFNB2, ATP8A2, METTL21C, ADGRG6, SLC25A30, N4BP3, WNK4, EPDR1, OLFML3, SNRNP48, HKDC1, L2HGDH, CYSLTR2, ITGA2B, MMRN2, MUSK, PXYLP1, MAP1LC3C, FAR2, PPID, TLCD3A, SLC6A4, TPRA1, RPL30, F13A1, PPIF, MDK, NLGN1, ASPNAT, GJC1, GPR27, FMNL1, PHLDB2, MPZL1, MSS51, GASK1A, ABHD6, ARL6, SCO1, FAAP100, LRRC38, SREBF2, CWH43, RFTN1, PM20D2, FBLIM1, DMGDH, RNF144A, PDLIM4, DIPK1B, GLDN, ITGA11, RAC3, HSPA5, TAL1, GTSF1, VIPR2, DCX, GPC1, ECM2, SLC6A2, ATP8A1, UCHL1, PCYT1B, HOXB4, ADAMTS6, CALHM5, DEPDC7, UPP1, PBX4, CRAT, MYL4, KBTBD12, TNXB, RASD2, PDK4, SDC1, SIKE1, RGS11, CLSTN3, SHROOM3, RHBDF1, GGT5, MAD2L1, TIE1, FNDC5, S1PR1, TSPO2, HOPX, TRAF5, KAZALD1, CARMIL1, SQLE, COL20A1, MYL10, MCM10, ACSBG2, LHFPL2, KIF14, LGR4, PPP1R16B, DBI, MOCS1, GNAI1, SLC3A1, FGFRL1, ARHGAP31, GRAMD2B, ADORA2A, FOXK1, NUDT13, PITX3, MVP, ACSL4, KIAA1328, PLCD3, DNAH5, COL4A5, SQSTM1, HEG1, FZD3, RPL23, ADAMTS19, BACE2, PAMR1, FSTL1, LRP4, SOX8, HTATIP2, TRIT1, RBPMS2, FBXL2, SPATA4, ARL4C, TIMD4, MCF2L, PCNX2, SLC22A3, SCN3A, GNMT, FOXO6, SGPL1, IL13RA2, CCDC14, GARRE1, SLC8A3, ELK3, DIPK2B, MYOG, GPR183, ALDH1A3, C1orf159, ABRA, ATP2B2, FLVCR1, NEBL, TJP2, GNPAT, NAAA, PRKCE, RPS21, FAT4, PIKFYVE, PDHX, FHDC1, SARDH, GPD2, TRIM71, MICALL2, DHX58, POF1B, GJA1, COL4A6, KLHL7, SHKBP1, GCHFR, OSBPL10, EBF1, MARCHF11, SSPN, SUCLG2, PPIL6, TUBB, MRAS, GRIA3, PRDM4, FABP7, MB, SH2D3C, FMOD, GALNT16, MINDY4, TLR3, AKR1D1, CAV3, RPS6KA2, KIF17, FANCA, CLDN5, CACNA1H, KNSTRN, RASSF6, HOXA11, POSTN, ID3, TNNC1, PIEZO2, BDNF, LINGO1, DAPK1, SLC29A1, CHST11, RFESD, OPN3, HYI, GPSM1, PPM1F, PITPNC1, ARHGAP27, IRF1, TNFAIP3, FOLH1, STOX1, KCNIP2, BPGM, PPP2R3B, KCNN2, COXFA4L2, GPR176, IPMK, CD38, PRRG3, VIP, CDK18, ZDHHC12, TCF4, HS3ST5, BCHE, SEMA3D, ABHD2, CD9, REEP3, COL5A1, PHKA1, MRTFB, GDPD5, TNRC6B, DSCC1, PRDX6, THSD7B, MMAB, ELN, CSRNP1, AGMO, EDN2, SNX20, LMNB1, KCNK2, B3GALNT2, CADPS2, CAV2, SGMS1, ARL2BP, PPP1R3B, ADGRG2, PFKM, KALRN, CTTNBP2, BMPR1B, FBLN5, RIMS2, RBFOX1, SLC25A48, F5, CEP70, FAM184B, LYN, GRIA2, LAMA2, PDE4B, MCM4, KDELR3, SPON2, TRIM9, IGF2BP1, CTSK, MAP10, IBA57, GRIA1, CELSR1, RPLP2, CRISPLD2, GAB3, MYBPC3, RPL12, HELZ2, RPL9, TYMS, RAB33A, IGDCC4, DUSP6, SKAP2, SOX10, FBP2, NIN, S100A4, MFSD6, TEN1, PIH1D2, CFAP70, SERPINF1, ARHGAP39, PLEKHG5, ISG15, PDIA6, CPS1, TSPAN4, SSTR4, UTS2R, FBXO40, HFM1, MGAT4B, NRG3, FBN3, GRM4, DACH2, EVL, MMP27, CD200, SSR2, RPL27, NUAK2, CNTFR, NTN4, DCHS2, LGALS2, ADAM19, DRC3, SH3TC1, ZGRF1, DAGLA, DCN, ADAM11, RASL10B, FOS, PLK1, ESRRG, TXNDC16, ARID5B, NRXN1, NTRK2, TMEM38B, ACAP3, HJV, KCNQ1, CLDND1, SCARA5, PPP4R4, FGF18, SLC16A12, TCF15, LOX, CRTC1, FGFR1, STK32C, ADAMTS10, MSANTD1, SETBP1, TTYH3, HIPK2, SLC24A3, CHODL, PRUNE2, LNPEP, GEMIN5, CNKSR2, PCP4, SLC25A22, KCNJ5, NR3C2, PTPRF, TNFRSF13B, SYNM, CYYR1, CTHRC1, LPAR4, MED6, FGL1, GUCY1A2, CRABP1, LRFN3, DENND1B, IGSF3, PCDH19, TSPAN18, SHF, NME5, SPRY4, PPP1R1C, SNRPE, BARX2, MLXIP, GLT8D2, TLL1, FAM13A, WASF1, ZNF366, INPP5D, KRT23, CDC7, LRATD1, TSHZ3, RPL15, FAM161A, CYP27C1, SCRN1, NKAIN4, HSPA12A, TEX11, FOXO1, PHKG1, ST8SIA4, ELMO3, TAGLN3, TIAM2, VOPP1, VIM, RIPK2, BICD1, PTPN12, FBH1, DDX39A, PPP1R3D, ANKRD34B, ENAH, ARHGEF9, CNTN4, RBP5, B4GALNT3, HMGA2, GATA2, CABLES1, MYH7B, TSKU, CLDN14, GDA, GATA3, DRC4, NPY, PCDH15, DENND3, EMCN, HTR7, METRNL, TEKT1, PTGER3, NAALAD2, ZC3HAV1, PHF5A, SERPINC1, IRAK1BP1, PDGFD, TSPAN3, LRRC8A, GAMT, SLC25A12, TRPV2, WWC3, SKA1, CCBE1, PHF19, PCSK6, PRSS23, AACS, OSBPL3, SCN4B, ZNRF2, MYL3, FAM124B, SGK1, CRPPA, SLC9A7, BNC2, HIGD1A, THBS3, KCNK3, ST6GAL1, MAOB, CD274, WDR90, PXDC1, ENG, EXOC3L1, ATF3, TECTA, IFNGR1, ASB4, NALCN, MFHAS1, PIK3CA, SIRT4, SDK1, B2M, MYO1C, KCNMA1, PGM1, CHRNA1, MYBPC1, ATP2A2, MED25, STAB1, IGF2BP2, HOXA2, SEMA4G, BUB1, ST8SIA2, APCDD1, F10, EPCAM, AHCY, MYH9, KCNAB1, TMC6, SCD5, GDF10, SNU13, RAD9B, ZC3HC1, NUAK1, TACC1, ELOVL6, ASAP3, EGFL7, ERI3, EPM2A, TTC38, RPL37A, CAB39L, RBM24, CTNND2, DENND5B, CDK5R1, CA2, MYH11, RNASEL, PIK3CD, FAM20A, AGBL1, ADA2, DGKD, LPL, NPM1, CHRD, KCNK15, HEBP2, CAPN10, PRCP, SLC9A2, MAPKAPK3, TM6SF1, TBXA2R, SUCLA2, CAVIN3, RSAD2, DOCK3, INKA2, RPL3, HBA2, CD2AP, HIVEP3, MYOM3, LACTBL1, ELOVL7, GABRG2, KLHL38, DEPDC1, PCDH1, MICAL3, LY96, BRINP3, ANOS1, GAS7, NOVA1, LZTS1, METTL24, EXOSC2, LRRC15, MYCBPAP, PIK3AP1, GPR162, TAPBPL, LINGO3, SDK2, SLC35H1, POPDC2, TMEM26, SECISBP2L, CPXM2, NOX1, MYF5, GFPT2, C18orf54, PHTF2, CALML4, RALGAPA2, ARVCF, KCNJ8, MNS1, NOTCH1, SLC25A43, NDNF, CAPN6, PODXL, CDH4, PTGDS, HSPA12B, CHRNG, RRM2, TPD52, PRXL2A, FRMD3, PYCR3, HOXB7, LCOR, PDCD2, STC2, HHIPL1, RSPH1, PLXNA2, RASGRF2, KIT, C1QTNF3, HOXA10, FBLN2, FES, GADL1, CMTM7, PCDH18, CFAP410, E2F8, ROBO4, IGFN1, RFLNB, S100A6, C9, NKD1, SNX29, PKDCC, LCAT, CCDC91, NR4A3, GLIS3, SPATA7, CCDC134, CPT1A, FAM180A, ACKR5, IGSF10, EPHA4, RXRG, DISP1, GABBR1, SH3GL2, CARD19, VEGFD, FZD7, GALNT15, QSOX1, NHS, ADORA1, TOGARAM2, SCG3, CD74, ITPR1, ARHGAP18, ZBTB21, GRK7, LIPG, SLC1A2, LTBP2, FHOD3, SDHA, MACROH2A2, GPI, TENM1, PRKG2, ANGPT2, ASCC1, OCLN, IL15, PI16, ST8SIA1, PHLDA2, ANO6, MAP3K15, KITLG, TENM4, CCND1, SDC3, TNFRSF1B, RNF213, FOXM1, TENT5A, P4HA2, UNC13C, RAVER2, TRIM35, PLEKHA2, NLRC5, KLF5, EDEM1, SLC60A1, TEK, SMPX, PAQR5, SPATA13, ME3, SRPK2, RGS5, DLC1, CFAP68, KCNJ9, ITGBL1, GPR156, TPPP3, TAP1, ADIPOQ, LRRK1, FBN2, AURKA, FGD6, RAPGEF3, ABCG5, AQP7, NIBAN1, COLGALT2, SERPINB10, NGEF, TP53I11, LAMA3, EYA2, AOX1, P2RY8, SYBU, LRRC20, NWD2, FGD4, PIGV, ITGA4, IGSF11, STAR, PDZD2, FGL2, PBLD, TMEM106A, NT5DC2, BAG2, SOX11, LZTFL1, WDR88, CASR, PDGFC, PHLPP1, NIBAN2, RASGRP1, CLEC19A, RPS12, TMC3, MFSD2A, ATP6V0D2, GAN, TTC16, ADTRP, CBS, ST3GAL1, RASGRP3, ADAMTS17, EPB41L3, PTPN5, XYLT1, CEBPD, SCG5, KLHL29, TRPC3, HTRA3, CADM2, BDH2, RHOG, LMOD1, RTKN, ITGB2, PPP1R14C, CRACR2A, CREB3, MYOZ2, DNASE1L3, PRDM1, ASB10, PKIG, LMCD1, PIK3C2G, PTPN3, DCHS1, GUCY1B1, PLN, PLEKHN1, A4GALT, RPL7A, ENPP1, AGO2, SALL4, CHAD, MFAP5, MYLK3, DPP7, DOCK8, KIRREL3, DKK2, ANKRD52, MAP3K7CL, COL22A1, PEX11G, ATP10B, SFRP2, LRP11, ZNRF3, HMCN1, PTPRE, CHRM3, KREMEN1, FAAH, TMOD1, TMEM141, CHRDL1, UNC13B, PDGFB, KCTD17, CTNND1, KCNJ15, KCNK1, BMP5, DOCK9, PLEKHA6, EAF2, HSD11B1L, CA12, TENT5C, TIGAR, SFXN5, RSPO3, GNA14, DGKH, TPM2, MAP3K8, PDXK, FHL5, SPRY3, SYT6, PCMTD1, COL4A1, RPS27L, CHDH, TLR5, COL8A1, SLC22A16, SNTG1, COL28A1, NEDD9, LBH, IRAG1, HYAL2, ANKDD1A, DACH1, ZMYND12, TNC, CISH, IGF2BP3, ABLIM1, PDGFRA, PKM, CCNB3, CILP, WDR6, TMEM62, HOMER2, MYLK4, NSDHL, P2RX7, PDGFRL, ALS2CL, THY1, EYA1, LPAR6, PLXNB1, TRAF6, LRFN2, ASAP1, DOCK4, TBC1D2, FAM53A, GJC2, GPR68, COMP, ADORA2B, ABTB3, SLITRK3, SLC35F6, NRGN, PAPLN, DUSP28, PHTF1, FBXO32, THBS2, LSS, SNCAIP, ADGRL3, NOXA1, CKMT2, THRSP, NHERF2, HCLS1, COL6A1, ETNK2, ABHD10, SCGN, MYOZ3, CCSAP, MPEG1, PGP, SLC16A1, HUNK, IL1RAPL2, PPDPFL, ARAP3, ADRA1D, SLC44A3, C1QTNF4, PIGC, COL4A3, BLVRA, CHRNA9, KERA, SOX18, CLIC2, LDHB, TMEFF2, RPL37, ITGA9, SLC25A4, SCARF1, GDF11, CD34, LCA5L, EEF1D, EGFL6, AMOT, SYPL2, VSNL1, P3H1, LRRC8C, RSPH3, CCDC15, NRAS, PMP22, SLC35E3, KCNT2, ANKRD16, PXDN, ANKRD33B, GATM, ZDHHC4, GP9, KHDRBS3, SHROOM1, WNT2, FGD5, RNF208, PREX2, MUSTN1, SGO1, TMOD4, GPT2, EPHA2, ITGA1, B4GALNT4, PCDH17, GALNT14, FAM171B, KLF15, ADGRL4, CTNNA3, OLFM3, SMYD3, F2R, AQP1, TNFAIP6, ZNF821, GALNT12, RASSF9, RAPGEF5, FBXL22, HOOK3, SOX4, GNAI2, PENK, UBE3D, PPP1R27, JAM2, HPSE, TJP1, CSRP2, CMTM8, LURAP1L, DNAI1, PMM1, SORCS3, AHNAK2, DGAT2, MYH15, RPS4X, ADGRF5, TLL2, PPP1R3C, ADAMTS9, CASTOR1, FHL1, BCL6, MATCAP1, PRNP, PAG1, KANK3, SBK2, RIC3, STAM2, FHAD1, GABRR2, DHCR24, C1QTNF1, ATRNL1, TCTN2, NFKBIE, ENPP2, MYMK, RNF135, DIO3, COL4A2, BAIAP2, TNNT2, MTHFR, CPLX1, MECR, RASGEF1A, STRBP, TMEM171, DDIAS, CDH20, MCUB, TNMD, ZBTB20, RCC1, ZCCHC4, QPCT, LPIN1, EFR3B, KDR, L3HYPDH, ACKR2, BCO2, SLC2A5, ARHGEF26, TMEM150C, PIMREG, GCAT, CMKLR1, LUM, RPL11, TEC, GRTP1, SDC4, TGFBI, RERGL, CUEDC1, DLL4, CXCR4, CA10, TGM2, CEP85L, PTGFRN, REM1, EFCAB5, FBN1, LCP2, PAX7, CCNI, SUSD4, MARCO, INSC, PLEKHA1, MEGF6, NECTIN3, INF2, MEOX1, MYLK, TNFSF10, RAB31, TCP11L2, TNNI1, SH2D5, GAL3ST1, PPP1R9A, SLC46A1, SLC25A27, ZNF385C, CSRP1, NR5A2, FLI1, MBNL2, ELOVL1, MMEL1, PDE3A, RIMS4, UNC5B, RIPOR3, VCAN, DPYSL3, UCP3, S1PR3, PTPRM, PRICKLE1, CYP2D6, NUMB, CASKIN2, DBX1, RPL22L1, DACT2, LMO2, GAS2, GRIK2, TMEM204, SRL, DOK1, DYRK3, FGF1, GJA4, UBE2T, TES, GUCY1A1, CUBN, NEK2, MAGI3, TRIM14, TAS1R1, FEZ1, ST8SIA5, TRIM8, CHCT1, NFKBIA, SEMA3G, KEL, RETREG1, TUFT1, RACGAP1, PDCD1LG2, MN1, GATB, SERINC2, CADM1, FBXO25, MGP, CARD11, CNR1, SHROOM2, MAP2K2, HSD11B2, COL3A1, OXSM, CNTN1, CCDC85A, HPGDS, PPM1J, KIFC3, PCSK2, NTMT2, FKBP1B, WNK2, ACTA2, SOCS2, SMIM5, UBTD1, DOCK2, CNNM1, SYNPO2L, GXYLT2, GM2A, BCAS2, GABRA1, MME, CYP26A1, SPC25, TGFB3, RPL27A, RORA, RPL23A, AGTR2, CFL2, MIPOL1, ENC1, TTPA, OSR2, MAOA, KLHL32, SNRK, MYCT1, GUCY2D, VWF

Column: pone.0107574.s002.xlsx-Sheet2-RTKN
Caption: and skin fat were much larger than between time points within tissues (Fig. 5, **Table S2**)  Differentially expressed genes between sample pairs. (XLSX)  Click here for additional data file
Genes (1610): SLC44A3, SNTG1, SFXN1, ITGA1, CPLX1, SYT1, PDE4B, SPATA4, SLCO2B1, MSS51, PCDH1, FGFRL1, NOTCH1, TMC3, MTHFD2L, CLDND1, FRMD3, CHCT1, TMEM255B, ATP8A1, SCARA5, HHIPL1, ACKR5, SHF, NGEF, TFF1, ETS1, ARHGAP25, CHAMP1, CHRDL1, SLC16A1, KY, TMEM154, CNNM1, SPTB, NOXA1, ZMYND12, COL8A1, LPL, MNS1, CUBN, OCLN, PMP22, PPIF, SMYD1, MAP1LC3C, SRL, LMCD1, ECM2, NIN, DDIAS, PGAP4, ACTC1, B4GALNT3, DYRK3, FHL1, EPHA5, DCX, MAGI3, TUFT1, KCTD17, PTPN12, CAB39L, ROBO4, BMP5, GJA1, ABLIM3, SGMS1, TCF15, SECISBP2L, YES1, SKAP2, CNR1, DIO3, GPR176, CARMIL1, ARHGAP31, FOXO6, BDH2, PLEKHN1, GPI, GPD2, TMEM204, NKAIN4, MVP, MN1, LAMA2, PLK2, RERGL, ALDH1A3, UTS2R, SCG3, PITX3, AGO2, PRUNE2, KLHL29, TPD52L1, IRAG1, NUMB, PDHX, WWC1, GAL3ST1, KLHL6, ELN, ABLIM2, MYH11, FGF18, THBS4, AGTR1, GCHFR, LRP11, CEP85L, ST8SIA1, DGKD, CREB3, ST6GAL1, TTC38, SORCS3, F2R, HEG1, PITPNM2, SHROOM1, S1PR1, PTPRT, GALNT15, ABTB3, GAS7, KALRN, ADGRA1, S100A11, NPY, ACAT2, P3H1, UNC5B, ADGRG6, ITGA2B, ZNF366, DISP1, PABPC1L, SLC25A12, DEPDC1, RNF135, GEMIN5, MAOB, RPL23A, RPS27L, HPSE, FBXL22, MCM4, METTL24, AMPD3, MFHAS1, KCNIP2, SCN2A, GLDC, RFTN2, OLFML2B, SH2D5, ADPRHL1, SLITRK3, COCH, GNAI1, MB, SGO1, EFCAB5, ALDOA, TYMS, ROBO2, EPB41L3, SOCS2, CDH20, ARL6, ANGPT2, LSS, TCIM, EGFL6, PHLPP1, TRAF6, RIMKLB, KBTBD12, IGFN1, EPHA3, PPP1R14C, ENAH, ANGPT1, SERPIND1, KCNH6, CLIC2, TRPV2, PDGFRB, CACNG4, FAM180A, CARD11, TEC, TEN1, POP5, TRIM8, CNTFR, TENT5C, TEX11, PTPRD, HSPA12A, RIMS2, COXFA4L2, CMTM7, PTGDS, B3GALNT2, SQSTM1, RPL12, ATP2B2, SYNJ2, DYRK2, CYYR1, CRISPLD2, TLR5, PLEKHA1, PLEKHG5, CSRP3, PAPLN, PPP2R3B, MYH9, MYLK3, GRIA2, MED25, PCMTD1, LIN7A, MYOG, MEOX1, KIF20A, DST, MAT1A, HYCC1, FANCA, GAS2, LPAR6, ADAMTS9, ARHGEF28, SLC25A27, FBLIM1, PRKCQ, TAS1R1, FAM13C, WFDC1, CRAT, PCYT1B, FABP3, MUSK, TM6SF1, RPL11, RNF207, SGPL1, GNA14, CHST11, AQP1, RIC3, ADGRL4, MUSTN1, SLC3A1, TMEM150C, DLL4, FLT1, LRRC38, LURAP1L, NRG3, IL15, DACH2, SNX20, CYP27C1, LZTFL1, ARHGAP18, ABCA1, LRRC15, CFTR, SSPN, DLC1, SMYD3, RIPK2, TPRA1, TRIM14, PDLIM4, TLL1, MYL10, L3HYPDH, PRRG3, TEK, FITM2, DIPK2B, TNFRSF1B, RPL15, ASPNAT, EYA2, SEMA4G, TRIM71, METRNL, SLC38A1, TMEM51, CD200, DEPDC7, LPAR3, CYP26A1, GRAMD2B, SERPINC1, SNX30, PRICKLE1, RASGRP3, F10, KIF14, ABL2, DKC1, FGD6, ALK, AGBL1, GADL1, GPR156, SOBP, PLCB4, BPGM, PPP1R3C, ENPP2, PRR5, LMO1, CARD19, AACS, PRCP, ID2, SPC25, ARVCF, IL13RA2, SLC46A1, CYSLTR2, NRAS, ARL2BP, CDH4, NEDD9, RPL37A, AASS, NCAM1, TRIB1, RBM24, GCAT, CCDC88C, TNFRSF13B, HSPA5, CTTNBP2, SNRK, SH3BP2, UNC13C, ADTRP, NUAK2, PTPRE, SLC22A3, UGP2, P4HA2, SIRT4, PPP1R3B, LRFN2, KIF24, TNFAIP3, ARL4C, MYOZ3, DOK1, ARHGAP39, EPCAM, IGDCC4, IVNS1ABP, ANOS1, PIH1D2, PCNX2, RASL10B, ASB10, MID1, MAP2K2, TRPC6, PRDX6, B3GALT1, MMRN2, LAMA3, RBFOX1, B4GALNT4, PCDH15, SFRP2, PTPN3, SMPX, PLK1, FAM124B, OLFM3, CTSK, TNRC6B, MFSD2A, STRBP, RPS11, SMCO3, BCL6, RCN1, LAPTM5, ACKR2, FBXO25, RHBDF1, MYLK4, PRDM1, IRAK1BP1, CASR, UCP3, DPP7, RORA, NSDHL, CRPPA, CFAP410, RFLNB, ATP10B, PPP1R27, BAIAP2, TMOD4, CRTC1, JAM2, KDELR3, CD274, SLC9A7, SSTR4, SPRY4, PROSER2, COL11A1, HOXB4, DACT2, COLEC10, SLC35E3, TRIM25, CPNE8, KCNMA1, LDHB, CSRNP1, SLC8A1, EEF1D, KANK3, HOMER2, KLF11, SOX11, FBP2, LEPR, CDK5R1, FGD5, WASF1, PCDH19, ENTREP1, ARHGAP29, NKAIN3, LYN, GRIA3, KLF15, ACSL4, FILIP1L, HOXA11, TNXB, KCNN2, CDH5, HMCN1, COQ10B, ASB4, ITGA11, SLC25A30, GPR68, TSHZ2, MGAT4B, NOP56, MAPKAPK3, SLC35F6, CCDC15, CCNY, PARD6G, LRP4, TPM2, ESAM, KIF2C, TENM4, AGTR2, LPAR4, FKBP7, HSPA12B, TTC16, GUCY1A1, ARHGEF26, DES, FGL1, EDEM1, SCN4B, MINDY4, ZCCHC4, POPDC2, KAZALD1, SPON2, NQO2, TGM3, SDHA, TNMD, SLC1A2, ADAMTS19, PHACTR2, LPIN2, TACR1, QPCT, TPD52, RHOG, ASCC1, RFESD, NOX1, RPL9, PPM1H, PLCD3, LGR4, EPDR1, ST3GAL1, ANXA1, SYBU, MAPK4, TTPA, B3GNT9, BSPRY, CFAP70, EVL, CTNNA3, ZNRF3, NKD1, PDZD2, LACTBL1, ISG15, CTHRC1, MAP3K15, DENND1B, PMM1, PDGFRA, KCNK2, FAM184B, FES, VEGFA, FRAS1, CALML4, DOCK4, LCOR, SCO1, HOPX, RPS21, AMOT, ANKRD1, STAR, DOCK9, FZD2, MYL4, SRSF4, RPS12, PIK3CA, MYH15, CMKLR1, CYP2D6, NFKBIE, TRAF3IP2, IL1RAPL2, SDC4, SLC29A1, ANKRD33B, RPL27, SHROOM2, EPHA6, FSTL1, RAD9B, BMPR1B, GRTP1, LMOD1, COL26A1, CEP70, RACGAP1, PLXNB1, PKIG, CEBPD, GJC1, ABCC5, PDGFC, PTPN5, EHD4, LDB2, RGS12, CDC7, KLHL33, PPP1R1C, COL5A1, HAPLN1, SCARA3, ZBTB21, ABRA, SLC6A4, GPC1, TNNT2, MECOM, PBX4, ANKRD34B, PPM1F, RPL27A, GPSM2, NPM3, GRK7, SLC29A4, ENPP1, CPXM2, WSCD1, LMOD2, SORBS2, CTNND1, GJC2, APBB2, DAGLA, APCDD1, SH3GL2, FBH1, NT5DC4, ERI3, SENP1, JCAD, PIK3R5, HSD11B1L, RAB33A, RBP5, MCF2L, NBEAL2, SFXN5, FSD1L, METTL21C, GAB3, GPSM1, RPL3L, RGS11, SNRPE, HS3ST5, CAPN10, LMO2, GLDN, CNKSR2, TIMD4, DLG2, TRPM8, TTYH3, JAK2, THY1, CDK18, PAMR1, ZC2HC1A, OPN3, NEBL, ANKDD1A, TIE1, RNASEL, ADGRL3, SEMA3G, GNPAT, BCO1, KDR, BMP1, NECTIN3, PLN, SOX8, F13A1, NR5A2, GARRE1, MYF5, SMIM5, MDK, GPD1, PARVG, ANKRD16, EFR3B, DAAM2, PAQR5, TGFBI, RASSF9, UBE3D, HPGDS, GDPD5, SERPINF1, EGFL7, CP, OXSM, EGFLAM, NOVA1, CCBE1, TBX15, CMPK2, MAP3K8, SREBF2, FOLH1, KIF17, MAB21L1, ENC1, SNU13, LGALS2, GDF10, ZBTB20, STAM2, NUDT13, MPEG1, ACER2, S100A4, NHSL3, DMGDH, RGS4, SOX10, HTRA3, SHQ1, ATP8A2, PPP1R16B, STKLD1, OSBPL10, RASGRF2, KCNK3, RPLP2, TRPC3, SH3TC1, C1QTNF1, SDK1, CAMK1D, TMEM171, DOCK3, PIK3CD, PIEZO2, RAC3, HTR7, MORN4, SRPX, RPS15A, CD2AP, SUCLA2, IL17D, MFSD6, PMEPA1, DENND5B, IBA57, LCAT, USH1C, CSRP1, OGN, ITPRID2, B3GALT4, PRNP, KLHL38, CFAP68, TAGLN3, ZC3HAV1, GALNT16, ABHD10, NWD2, ZDHHC4, SNRNP48, SLC24A3, ATP2A2, MARCO, TEAD3, CACNA1H, MIPOL1, TSPO2, SCN3A, NLGN1, TENM1, GABRG2, RPL23, ALS2CL, TP53I11, ZNRF2, SYT6, MGP, HOXA2, LZTS1, DOCK8, MYL3, FBLN5, VOPP1, ADA2, FAT4, GNMT, SLITRK2, ELOVL1, CHRD, NRXN1, PRR16, MAP3K7CL, CA10, HPGD, MICALL2, CMSS1, VANGL1, NRG1, NAALAD2, RALGAPA2, FANCE, UBE2QL1, COL5A2, NUAK1, COL28A1, PHLDB2, ABCG5, AHCY, STAB1, MAP1A, DHRS12, RXRG, HKDC1, TOGARAM2, THSD7B, DCN, TSPAN4, AURKA, TGM2, CPEB2, SYNM, CISH, PIBF1, CRB1, BARX2, CHDH, FOXM1, IFNGR1, MMAB, RPL30, ADAMTS5, CSRP2, CRACR2A, BCO2, TNFAIP6, DUSP28, STC2, MAGI1, VIM, FHAD1, PCDH17, FIBIN, KIFC3, RHOJ, RASGRP1, UNC13B, LGALS1, NME5, CAMK1G, TMEM263, MYCT1, CD34, EXD2, OSBPL3, RBPMS2, TMOD3, PCSK2, CASKIN2, ABAT, HOXA10, RASD2, RGMA, LCP1, LMNB1, RASSF6, ADORA1, CCND3, COL4A5, ABLIM1, MMEL1, E2F8, ITGBL1, PLEKHG1, ADAM11, STK32C, FOS, ITPR3, TMEM117, ANO6, GALNT12, HIGD1A, BUB1, MXRA5, EAF2, P2RX7, KCNJ15, COL4A1, A4GALT, ACAP3, SLC25A22, GEM, ZGRF1, PITX2, GRM4, LY96, MAD2L1, FAAH, CCSAP, LEF1, CENPP, ATP6V0D2, PDGFB, PDCD2, SLIT1, CAV1, CD9, TMEM26, KREMEN1, PIK3AP1, FLVCR2, TMEM38B, UGDH, SLC22A16, TXNDC16, JCHAIN, COL21A1, AIMP1, IGSF3, PRXL2A, DAPK1, DHRS9, RETREG1, BLVRA, BNC2, SYPL2, CHRM3, DCLK3, ABHD6, GATM, KCNJ9, HMGA2, B3GAT1, EXOC3L1, CLSTN3, TMEM116, FBN1, CCND1, C1QTNF3, COL11A2, DPH5, UCHL1, UPP1, COL1A2, NR3C2, PIKFYVE, HMGN2, MME, DOCK2, SLC25A48, ADIPOQ, SERPINB10, TINAG, CLIC3, MCM10, DHCR24, PLXND1, GAMT, SH3TC2, ZNF821, EMCN, HTATIP2, CCDC91, CADM3, CADM1, TSPAN18, EBF1, ANPEP, IGF2BP2, NEK2, LINGO1, AGPAT2, CCDC14, C5orf34, LOX, WDR6, RCC1, PACS2, COL6A1, SYNPO2L, VCAN, SPRY3, PCSK6, VTN, PPM1J, EZR, TMEFF2, MAST3, NPM1, TMOD1, PTGER3, FAM13A, GLT8D2, THRSP, INPP4B, N4BP3, PHKA2, KCNQ1, PGM1, L2HGDH, IPMK, ELOVL6, VIPR2, CHAD, PDIA6, GLUL, BAG2, TENT5A, RPL7A, ITGA9, FAM161A, PLXNA2, CILP, KCNT2, GRIA1, COL20A1, PTPRF, PDLIM7, GTSF1, KLHL4, CPM, MYBPC3, PKM, TFPI, FGF12, TNC, GUCY2D, PRSS23, ADD2, GABRA1, PXDN, MATCAP1, FMOD, FAAP100, TCF4, MRAS, BSG, C18orf54, DSCC1, COL4A2, CNTN4, LPIN1, KITLG, PDGFD, TIGAR, PDCD1LG2, AHNAK2, TNNI1, EYA1, RSPH3, RPS3, DENND3, EOGT, PROCR, DCHS1, CUEDC1, FBLN2, ANKRD52, E2F5, PAX7, LAPTM4B, MEGF6, TNNC1, FBXO40, RPL3, TIAM2, TNFRSF21, ITPR1, FOXO1, PLEKHA6, VIP, LRRK1, RSAD2, KEL, ESRRG, KNSTRN, GATB, GDF11, ETNK2, SRPK2, ILDR2, MARCHF11, INPP5D, FAM53A, PIMREG, PXDC1, VEGFD, NLRC5, MFAP5, DBX1, RPS13, SNCAIP, PBLD, EPM2A, ZDHHC12, HYI, FGD4, LCP2, MSMO1, DKK2, FSCN1, GABBR1, ST8SIA5, LBH, NR4A3, KYAT1, RPS4X, ANGPT4, PTGFRN, GFPT2, COL4A3, WDR90, ADAMTS8, PHF19, PPID, SOX18, MAML2, SHKBP1, CLDN5, DNAH7, MARVELD2, GMFB, CCNI, TMC6, NTRK2, ME3, RFTN1, SCD5, CRABP1, ABHD2, MBNL2, CADM2, RAMP2, CAV3, MYMK, MYBPC1, ADGRG1, DNASE1L3, QSOX1, SCARF1, PCP4, GRIK2, EMP1, CXCR4, INSC, CAPN6, TLL2, VPS37B, SLC60A1, P2RY8, DCHS2, DUSP6, SSR2, ACO1, SMIM14, ROR2, ADAMTS14, MOCS1, PAG1, ACTA2, NTN4, GLYCTK, HIVEP3, PARP4, HELZ2, GP9, WNT2, EPHA4, FIGNL1, CYBRD1, TMEM62, GJA4, ARNT2, RNH1, ENG, FOXK1, DRC4, TMEM208, MYBL1, BDNF, TMEM106A, CAV2, SETBP1, RAVER2, RNF208, TAL1, OLFML3, PCOLCE2, ELAPOR2, MICAL3, LCA5L, PFKM, SBK2, WNK4, CELSR1, LTBP2, DPYD, COL22A1, TRAF5, ELOVL7, SNCA, BICD1, CHRNA1, STK17B, SDK2, FGFR1, PTPRM, CKMT2, CD74, MRTFB, TNFSF10, KCNJ8, FBXO32, PPARGC1A, ATP11A, TJP1, MAOA, DACH1, SLC35H1, KLF5, SARDH, CMTM8, PTCHD3, OSR2, GLIS3, IGSF11, TMEM141, EPHA2, MECR, KLHL7, FABP7, SUSD4, CABLES1, CD38, STARD9, CAVIN3, NTMT2, CA12, AQP7, THBS3, PLEKHA2, APOLD1, PHKB, BTC, EDN2, PIGC, FAM20A, OLFML2A, RPL32, RASGEF1A, ELK3, MYL12B, SLC25A4, LHFPL2, GUCY1A2, UBTD1, ZNF385C, SLC35A3, RNF213, LRRC52, PXYLP1, RIPOR3, GUCY1B1, ACSBG2, PPP4R4, CHRNA9, ZC3HC1, C9, CTNNBIP1, GNAL, LINGO3, GALNT14, KCNK1, PTCH2, MICALL1, AHCYL2, FAR2, RAPGEF5, PM20D2, EFNB2, IRF1, RNF144A, TMEM100, MYO7B, ST8SIA2, SDC3, SLC16A12, DGKH, SDC1, NAAA, RHOC, ABCC4, HFM1, SH2D3C, NIBAN2, ASAP3, GASK1A, RPL22L1, TACC1, RPL10A, ARAP3, MGLL, IGF2BP3, MACROH2A2, ACSL6, CTU2, CNTN1, REM1, PI16, RPS27A, RPL37, CFL2, SQLE, POF1B, ADGRF5, LIPG, SLC9A2, PPP1R3D, FEZ1, PDE3A, SLC9A5, CALCRL, FBN3, CBY1, HSD11B2, TESK1, CABLES2, KCNQ5, PEX11G, WWC3, SKA1, ZNF385B, TAP1, SLC2A5, LNPEP, GAN, TSKU, NIBAN1, B2M, ADORA2B, HEBP2, SERINC2, WNK2, TRIT1, ENTREP3, ITGB2, GNAI2, PDK4, CERS4, EPAS1, TBC1D2, TMEM182, SCG5, HIPK2, CBS, GATA2, SEMA3D, XYLT1, MYCBPAP, ADAMTS10, DIPK1B, CPS1, CDO1, PRDM4, ADAM12, NRP1, DMRT2, CASTOR1, HYAL2, TAPBPL, HOXB7, C1S, RGS5, RUBCN, CRYAB, MLXIP, TSPAN3, GABRR2, DGAT2, JAZF1, PLCB2, CLEC19A, SGK1, PRC1, RSPH1, C1QTNF4, S100A16, C1orf159, PREX2, LFNG, NT5DC2, RHAG, S100A6, ARHGEF9, MMP27, PRKG2, TLCD3A, PHTF2, SNX29, GM2A, PIK3C2G, CUTA, ADAM19, MYLK, ERG, WASF3, KIAA1328, SPATA7, PDGFRL, TRIM9, PHF5A, ADAMTS6, PODXL, HUNK, CWH43, FAM171B, SIKE1, TCTN2, SLC6A2, ADRA1D, THBS2, PMP2, VSTM4, CLDN14, RRM2, SHROOM3, SRF, CALHM5, BRINP3, MYH7B, KCNK15, CA2, SLC40A1, DNAI1, GATA3, FHL2, SAMD11, RDH10, KRT23, FZD7, ARHGAP27, FGL2, ADORA2A, CCDC134, TRIM35, KHDRBS3, LAYN, HMGB2, ASAP1, PENK, COL4A4, TEKT3, H2AZ2, CTNND2, FMNL1, PHKG1, KIT, ARHGAP26, DBI, ECRG4, COMP, SUCLG2, MYOM3, HOOK3, TBXA2R, CCDC148, CADPS2, COLGALT2, FNDC5, TGFB3, PRKCE, LPCAT1, GALNT3, FLVCR1, SLC8A3, MSANTD1, TCP11L2, LRRC8C, ADGRG2, FGF7, FBN2, BCHE, MAP10, KLHL32, NALCN, PPIL6, CHODL, DNAH5, ID3, RAPGEF3, FKBP1B, ARID5B, NHERF2, GPT2, CDH19, NRGN, BACE2, LUM, B3GALT5, RSPO3, BCAS2, TEKT1, CCNB3, HBA2, VSNL1, REEP3, CPT1A, ITGA4, TUBB, GPR34, AKR1D1, DHX58, TLR3, TECTA, LRATD1, DCBLD1, DIP2B, PDXK, SALL4, STOX1, FHL5, FLI1, POSTN, HJV, S1PR3, PPP1R9A, FAM171A1, LRFN3, F5, ATF3, NUDT4, GPR162, SHISA5, ASB14, TPPP3, SLC25A43, FGF1, COL3A1, ST8SIA4, DDX39A, GXYLT2, PRKCB, PCDH18, VWF, WDR88, SCRN1, TUBB1, PYCR3, DPYSL3, MYO1C, ATRNL1, GGT5, IGF2BP1, COL4A6, UBE2T, FHDC1, GPR183, PHTF1, ADAMTS17, GPR27, PITPNC1, LRRC20, MCUB, RETSAT, MTHFR, NHS, MYOZ2, RIMS4, CYP51A1, TEX9, PROM1, KCNJ5, MED6, KERA, PHKA1, SCGN, SOX4, GDA, CCDC85A, NPTX1, TSPAN15, RPS6KA2, TM4SF18, MPZL1, TES, AOX1, CHRNG, IGSF10, FZD3, TC2N, SPATA13, INKA2, TSHZ3, KIRREL3, PPDPFL, RAB31, DRC3, LRRC8A, FHOD3, NDNF, INF2, SPIDR, EXOSC2, AGMO, FBXL2, EHHADH, TJP2, GTF2IRD1, ARF5, PKDCC, TGFBR2, ELMO3, HCLS1, JAM3, FZD4, PIGV, NFKBIA, PGP, KCNAB1, PHLDA2, MAML3, TMC5
